Paper: PMC11618539
Gene lists read by software from the paper's tables and supplementary files (Rummagene). Names were converted to human gene symbols, whatever the organism studied; row order is not kept.

Column: fvets-11-1489227.nxml-Table_2-Genes; fvets-11-1489227.nxml-Table_7-Item
Genes (9): GCLM, SLC27A1, SLC2A13, SLC2A3, SLC38A1, SLC38A10, SLC38A2, SLC38A4, SOD2
